Paper: PMC12692196
Gene lists read by software from the paper's tables and supplementary files (Rummagene). Names were converted to human gene symbols, whatever the organism studied; row order is not kept.

Column: ijms-26-11674.nxml-Table_2-Gene
Genes (22): CCDC39, DNAH11, DNAH7, DNAAF19, DNAH17, DNAH6, DNAAF3, SPAG1, DNAH5, CCDC40, CEP164, OFD1, DNAH9, RSPH9, DNAL1, DNAH14, HYDIN, CFAP52, RSPH4A, FOXJ1, FSIP2, CFAP221

Column: ijms-26-11674.nxml-Table_3-Gene
Genes (11): OFD1, DNAH11, CFAP221, RSPH4A, CCDC39, DNAH5, DNAH14, DNAH9, DNAL1, HYDIN, FOXJ1

Column: ijms-26-11674.nxml-Table_4-Gene
Genes (12): DNAH11, CCDC39, DNAAF4, CEP164, CFAP221, DNAH2, DNAH14, CFAP300, DNAH6, OFD1, DNAAF1, DNAH5

Column: ijms-26-11674.nxml-Table_6-Russian_Cohort
Genes (7): DNAH5, HYDIN, CCDC40, DNAH11, OFD1, CCDC39, DNAH9

Column: ijms-26-11674.nxml-Table_6-Unnamed_2
Genes (8): DNAH5, CCDC39, DNAH1, HYDIN, DNAAF3, DNAH11, CCDC40, CCNO
